Gene lists read by software from the paper's tables and supplementary files (Rummagene). Names were converted to human gene symbols, whatever the organism studied; row order is not kept.

Genes (46): ABCC6, ACOT9, AGT, AIMP2, AKR7A3, ALDH1A1, ANG, APOA4, APP, ATRN, BBOX1, BMF, BTG2, C8A, CCDC86, CDO1, CLCN4, CPQ, CXCL12, DHTKD1, DPYS, GPLD1, GSTA3, IFRD1, KLF6, KRT18, MAOB, MIMS2, NEURL3, NOX4, NXPE4, OAT, ODC1, PPP1R15A, RGN, RIOK3, RNASE4, S100A10, SDC2, SERPINA4, SLC10A1, SLC19A2, SLC22A8, STAC3, TIMP1, TNFRSF12A
Column: NIHPP2024.07.19.604355V1-supplement-1.pdf-202-Gene

Genes (44): AADAC, AADAT, ABCC3, ADHFE1, ADRA1B, AGMO, ATF3, AVPR1A, BAAT, BDH1, BRIX1, C2CD2, C8B, C8G, CDIP1, COQ8A, EIF2S1, EPCAM, F10, F12, FADS1, GADD45A, GOT1, GSTZ1, HDHD3, HES6, HSPB8, ICAM1, IGFALS, IQGAP2, JUN, KRT8, LIPC, MDM2, NOC2L, NREP, OTC, PC, RHOB, SCP2, SLC17A2, SLC25A13, STK17B, SULT1C3
Column: NIHPP2024.07.19.604355V1-supplement-1.pdf-203-Gene

Genes (28): ABCC3, ABCG8, ACOT1, ADAM8, AKR1C1, AKR7A3, ALDH1A1, ASNS, ATF3, BMF, CCL2, GPX2, GSTA3, GSTM3, INMT, LOX, MTMR7, NOX4, NREP, OAT, PHGDH, PKLR, RND1, SLC22A8, STAC3, THRSP, TNFRSF12A, TRIB3
Column: NIHPP2024.07.19.604355V1-supplement-1.pdf-207-Unnamed_0

Genes (51): ANLN, ARHGAP11A, ASPM, AURKA, AURKB, BIRC5, BUB1, CCNA2, CCNB1, CCNB2, CCNE1, CCNF, CDC20, CDCA3, CDK1, CDKN2C, CDKN3, CENPF, CENPW, CKS2, DCTPP1, DNAJC9, E2F1, ECT2, EXO1, H2AX, H2AZ1, HAUS4, HJURP, HMMR, IQGAP3, KIF18B, KNSTRN, MBOAT1, MCM5, MKI67, NCAPH, NETO2, NUSAP1, PRIM1, PTTG1, RBL1, SACK1D, SKA1, SKA3, SMC4, SPC24, TK1, TOP2A, TUBB, UBE2C
Column: NIHPP2024.07.19.604355V1-supplement-1.pdf-208-Unnamed_0

Genes (61): ACACA, ACACB, ACKR4, ACSS2, ADAMTS7, AEN, AIMP2, ALDH4A1, AQP9, ARHGEF19, ATF3, AVPR1A, BHMT2, CADPS2, CCDC86, CDKN1A, COQ8A, CTH, CXCL12, CXCL2, CYP7A1, DDIT3, EBP, FADS1, FBXO30, FDFT1, FGF21, FOSL1, G6PD, GADD45A, GK, HDHD3, HES6, HGD, HMGCS1, HMOX1, HSPA1A, HSPB1, HSPB8, IFRD1, IGFBP3, JUN, MAFF, MDM2, MYC, NREP, PPP1R15A, PRLR, RARB, RIOK3, SLC3A2, SLC7A11, SRXN1, SUOX, TMBIM1, TNFRSF12A, TRIB3, TXNRD1, VEPH1, XPNPEP2, ZFAND2A
Column: NIHPP2024.07.19.604355V1-supplement-1.pdf-209-Unnamed_0

Genes (27): ACKR3, AP1S2, BCL2A1, C5AR1, CAPG, CASP1, CD83, CHI3L1, CXCL1, CXCL10, CYBB, EVI2A, FILIP1L, GLIPR1, ICAM1, IFITM2, IL1B, IL7, LCP1, PLVAP, PSMB9, PTPRC, S100A4, S100A8, S100A9, SRGN, TGFB1
Column: NIHPP2024.07.19.604355V1-supplement-1.pdf-210-Unnamed_0

Genes (24): AGXT, AJUBA, ANXA5, ASAH1, ASPG, BEX4, C8G, CD24, CDH13, CLDN7, DPT, EDEM1, FHL2, GPT, IGF2R, LBH, LGALS2, RGS5, SERPINA4, SERPINA7, STING1, TAGLN, UAP1L1, UNC5CL
Column: NIHPP2024.07.19.604355V1-supplement-1.pdf-211-Unnamed_0

Genes (14): ACOT1, ACOT2, ACP3, C5, CIDEA, CYP1A1, EPSTI1, FKBP11, GSTP1, HID1, IRAK1, MANBA, SLC6A6, TMED3
Column: NIHPP2024.07.19.604355V1-supplement-1.pdf-212-Unnamed_0

Genes (20): ADGRG2, ADH4, ALDH1A1, CYP1A1, EPHX1, GCLC, GCLM, GSTA3, GSTA4, GSTM2, LOX, MCRIP2, ME1, NAPSA, PLVAP, POR, SLC34A2, SLC6A6, TFRC, VNN1
Column: NIHPP2024.07.19.604355V1-supplement-1.pdf-213-Unnamed_0

Paper: PMC11291055
